Gene lists read by software from the paper's tables and supplementary files (Rummagene). Names were converted to human gene symbols, whatever the organism studied; row order is not kept.

Genes (40): CD5, CKB, LDHB, CCT3, TMEM63C, AVPI1, PMS1, TXK, ANKRD13C, KRT32, AMZ2, ADAM23, HOXA10, KLF8, SHISA4, GJC3, ALDOA, TWF2, TAF8, CXCL12, ERI3, IGFLR1, RHOH, PCDHB5, PNMA1, KCND1, STOML1, RGCC, ZSWIM5, GPR65, CIB3, GABRE, SYT1, NBAS, RNASE6, IVD, CRABP1, RETREG2, TMED10, HMGN2
Column: 42003_2025_8817_MOESM5_ESM.xlsx-b-Ortholog_symbol; 42003_2025_8817_MOESM5_ESM.xlsx-b-Ortholog_species_DBID; 42003_2025_8817_MOESM5_ESM.xlsx-b-Ortholog_Ensembl_ID

Genes (38): IGFLR1, TMEM63C, KLF8, TXK, ANKRD13C, LDHB, SYT1, ADAM23, ERI3, HMGN2, AMZ2, CXCL12, PNMA1, RNASE6, KCND1, GJC3, ZSWIM5, CRABP1, PCDHB5, IVD, KRT32, CKB, GABRE, ALDOA, CCT3, TAF8, SHISA4, NBAS, GPR65, TWF2, STOML1, CIB3, AVPI1, RHOH, CD5, HOXA10, TMED10, PMS1
Column: 42003_2025_8817_MOESM5_ESM.xlsx-c-gene_symbol

Genes (12): TMEM63C, IVD, TAF8, TMED10, ADAM23, STOML1, HOXA10, ERI3, TWF2, CXCL12, ZSWIM5, NBAS
Column: 42003_2025_8817_MOESM5_ESM.xlsx-d-gene_symbol

Paper: PMC12491551
